Paper: PMC7617265 (part 2 of 2)
Gene lists read by software from the paper's tables and supplementary files (Rummagene). Names were converted to human gene symbols, whatever the organism studied; row order is not kept.

Column: EMS137094-supplement-Supplementary_Tables.xlsx-ST15-eQTL_gene_eQTLgen
Genes (330): UAP1L1 SLC9D1 ALOX5AP ZBTB25 NLRC5 IDUA DPEP3 MAPRE1 CRB3 MAF1 HLA-F USP14 STYXL1 UBA7 LRWD1 ZNF211 TUFM NME6 OSBPL5 BANF1 YJU2B ZFP90 CAB39L TRIM10 CHD7 CLTCL1 NBPF1 CDK10 TEAD2 EFEMP2 ZNF441 CTSW SH3YL1 NCAPG2 TMPRSS9 PPP1R16A USP45 ZNF548 GPR35 LTN1 GDPD3 POLR1H ZNF10 INF2 ZFP1 CTDP1 DGAT1 TUBGCP6 HSF2 TOLLIP TRAPPC10 CRELD2 HSF1 FUT7 CMTM4 TAPBP ZNF485 SENP7 ZNF565 SUMF1 TMEM80 DGCR8 RPL14 PLGLB1 INCENP ZNF606 KLRD1 LRFN4 MYT1L ZNF559 COX19 KDM5B GNGT2 ZNF571 ABCA2 ZNF37A NUDT1 ZNF304 ZBED4 CDH2 NFKB1 ZNF239 PASK CRISPLD2 ARL17B MAN1B1 MYL5 NAPB ZNF425 ANO9 SLC7A6 COL5A3 RBM6 ZNF696 ACD REST SMPD3 LRRC56 CDC16 SIGIRR PRSS53 MRPL20 ALG10 C21orf58 LDHD CYB5A ATP9A INTS4 TM2D3 TRIM28 PXDN DPEP2 GPR146 COL18A1 STXBP4 DBNDD1 VAMP8 MFSD6 ZNF585A BMAL1 ZNF319 TIGD5 EIF2AK4 TRADD ZNF502 TSPAN33 ZNF391 C9orf43 GOLGA3 ZNF212 SACK1H PARD6A SYNGR1 WRAP73 NFATC2IP LRRC14 WDR27 RPS12 CCDC154 NQO2 CCDC127 ARRDC1 MAEA BAIAP2 DIP2A SREBF1 QTGAL B4GALT1 TRIM21 RASA4 KLHDC4 ZNF497 DHRS4L2 ZNF589 ANKMY1 BAD HYAL3 POLR2J VENTX ELAC2 DECR2 LCAT ZNF544 ZNF431 ZNF260 ZDHHC1 ACP1 CCDC134 FBXL12 GRINA TEF ZNF418 YPEL3 THOP1 GALNT9 SLC25A16 MZF1 PCNT VAMP5 IMPG2 INTS1 ZNF415 ZNF683 MCM3AP LST1 CATSPER1 ADAM8 PISD ZNF75A ZFTRAF1 ZFYVE19 ZNF132 CYP27A1 STMN3 ZNF573 PTPRE ZNF420 SLC25A1 CD37 ZNF333 CLIC3 SMAD3 THBS3 ZNF169 AGRP TRMT2A TFIP11 TSNAXIP1 RSRC1 RDH13 TP53I11 MTG1 SERINC1 BTBD6 IMP4 IGFLR1 VPS28 ATP13A2 ZNF286A RHOT1 BLVRA CLCN7 ZNF324 TPPP3 FBP1 CHFR SLC16A3 CORO1A ZNF121 ZNF85 RPH3AL NAALAD2 KCNN4 PTGDS ZNF404 ZDHHC8 ZFP14 CDCA4 ZNF417 SEC31B CDH1 ZNF771 SLC22A31 FASN RPS5 MUS81 SLC39A3 DGKQ FAM53A MAPK3 POFUT3 TPPP SOX8 CHLSN ZNF605 PXK PNPLA7 ZFP82 ZNF493 ZNF266 ARL16 MTX1 SPTBN5 CMTM3 STK17B ZNF793 NLRP2 GSDMD KCTD13 ZNF426 ELMO3 ZNF140 ZNF649 ZNF540 TGS1 TUBB2A ACP5 ZNF772 EIF2AK1 ZNF276 KCNAB2 SERPINB6 D2HGDH DPP7 TMEM175 NME3 ZNF429 MAP4 AXIN2 EXOC3 ZFP57 ZNF586 GLB1 ZNF430 CYC1 MYOM2 KIAA1143 PRMT2 DRC5 ESYT2 ZNF600 ERICH1 MAPK8IP3 AK8 PHF10 FAM174A HLA-DQB1 SPG7 MAD1L1 SCNN1D NAB1 ZFAND2A ZNF529 ZFP28 C8orf82 B3GNT9 LDLRAP1 SFXN4 MC1R ZFP30 DCTPP1 HSBP1L1 ZNF607 ATP6V0D1 ZNF100 FN3K TMEM150A ZKSCAN3 ZNF568 TBX6

Column: EMS137094-supplement-Supplementary_Tables.xlsx-ST16-Original_SNP_nearest_gene
Genes (326): GBE1 GALK1 SGCZ UNC5D MAST2 C2 ROBO2 RTN4 USP3 ETV5 KCTD15 MLIP NSUN3 ZBTB7A HCRTR2 HMGB1 TAOK2 OLA1 ESRRA C12orf42 MTIF3 PMAIP1 NEK6 ARHGAP19 CDYL2 FUT8 SLIT2 RSRC1 EIF4G1 NFIL3 ETS2 SLC25A37 HYOU1 URI1 LONRF2 FTO OPRM1 NCR3LG1 GOLGA2 AP1S1 YWHAZ NEDD1 LHCGR DPYD CALCR ISCA1 KRT37 SLC2A2 UBXN7 LTO1 PTBP2 NEGR1 BMAL1 ERC2 ZBTB20 GPR139 MVK DYNC1I2 RTF1 PIGK PTPRN SKAP2 CBX5 UBASH3B KCNB2 HEY2 RARB BCDIN3D CNNM2 TBX15 PAGR1 IFNGR1 ARHGAP28 EHBP1 SLC10A7 SPATA18 HDAC7 GIPC2 HSD17B12 C4orf33 XKR6 TFAP2B PLEKHG4 NADK ZNF385D TMEM60 ALKAL2 POM121C PCSK1 IGF2BP1 FSHB TNRC6A GNRH2 CDH7 PSMD3 UTP4 HLA-B SETD5 POU2F1 MAP3K3 PANK4 RANBP17 NTHL1 PPP3CA GFPT1 FASN TAL1 LOXL4 VPS13C SHTN1 DMXL2 PRORP GPRC5B POU6F1 TENM2 PCDH7 KCNH2 RASGRF1 DNAJC11 RABGAP1L HIVEP1 CPNE8 ADGRL3 MAML3 CRTAC1 IRF2BPL LYZL4 ZSWIM6 ANAPC4 RPL27A POC1B CAST LDB2 MRM1 PINX1 NPC1 GGNBP2 YEATS2 DEFB136 FBXL17 RALYL BCL11B GLP2R EPHB1 PDZRN4 TTC12 MAD1L1 HINT1 LRP1B MAST3 KAT8 RORA GAP43 MST1R PHACTR1 WNK1 CCDC171 KHDC1L TEX29 GAB2 DOCK3 DDI2 PTPN7 PPP1R3A INPP4B PRKN KCND3 ARAP1 CCNL1 CREB1 TCF7L2 GPR26 CDK5RAP3 SPOCK1 CPSF6 ALCAM TMEM18 ULK4 RBM6 EDEM2 ATF7IP RABEP1 UNCX EXT1 BTRC DPY19L1 CXXC5 TNRC6C SLAIN1 PDE1C NFAT5 HOXB5 CHST1 EVI5 CBX4 SH3RF3 RAB15 SNX32 ZBTB10 VEGFA AKT3 ERBB4 RGS17 ANKRD26 SLC22A3 ZBTB46 NCOR1 PRAG1 ILRUN MC4R SLC16A7 HACE1 PUF60 ABCG2 PCDH18 CDH13 EIF2S2 ARFGEF2 TPD52L2 ZFP64 PLXNA4 BAIAP2 JADE2 ITIH1 IPO9 GABRB3 NMUR2 AUTS2 PDXDC1 PDILT ADCY9 BDNF CD47 LMX1B ZNF362 VSX1 GP2 GALNT10 FKBP5 METTL15 STK24 SQOR SETBP1 NRXN3 EPHA3 ANKS1A MMP16 LYPLAL1 MAP2K5 TUFM PPP1CB BPTF PATJ PKHD1 ZC3HAV1 CARD11 RPS6KA5 CBLN4 ANKS1B FBXL18 NTM CPNE4 TRPS1 GADD45G S100PBP NRXN1 SSH2 SSR2 GPN3 MLXIPL POU6F2 SLC41A1 TOX3 GRIN3A NLRC3 VIRMA KCNQ5 CADPS2 RTN4RL1 MSL2 GNAI3 POC5 COG4 SHANK2 KLF1 GSAP NUP160 GRM8 MTOR MLLT10 KIT FLT3 CELF1 TOMM40 PAFAH1B2 BANK1 NLRP1 PCDH17 SLIT3 PLA2G15 KCNJ12 RPTOR NDST3 NLGN1 CADM1 NBEAL1 GTF2I CADPS FIBCD1 GRID1 PRKCB PRMT7 DIDO1 TNRC6B PA2G4 TRIM35 ZC3H4 TRIM8 ADCY3 TREM2 MAGI2 SPHKAP ZNF536 DIAPH1 ZDHHC21 AGBL4

Column: EMS137094-supplement-Supplementary_Tables.xlsx-ST16-CpG_annotated_gene
Genes (205): APOE PLXNB1 RCVRN TREML2 DNASE2 KICS2 LIMCH1 PRORP BLTP3A UNC13D TPD52L2 POM121C HHLA2 SLAIN1 CCND1 SMPD3 AKR1B10 DHX33 CCNL1 NTM MVP PATJ MAST3 CPNE4 NEGR1 NPC1 MAP6D1 SRM ZBTB20 EVI5 SHTN1 FBXL18 MAST2 NUSAP1 CAST RAB15 ARHGEF2 LOXL4 RGS17 KHDC1L MAD1L1 C2CD4A NEK6 CDH13 ETS2 DMXL2 GPAT4 GAP43 ZSWIM6 THUMPD3 ARAP1 FAM167B LMTK3 GNAI3 SLC22A3 POU6F1 PTCH2 RORA DIDO1 TAL1 MTIF3 GMPPB MMP16 PCYT1A WWP2 CYP20A1 ZBTB46 ECE2 TMEM160 CADPS MC4R BMAL1 MAML3 LHCGR C12orf42 ZNF385D COPZ2 MAPK8IP1 OLA1 KCNB2 BTRC TEX29 CCDC6 EXT1 ITIH3 NRXN3 GH2 NRXN1 ARPC3 LMX1B XKR6 USP35 TFAP2B TCP11 GLB1L KCNJ11 KRT36 MLIP GALNT10 SULT1A2 SLIT2 SH3RF3 LRFN2 CDH7 PHACTR1 C1QBP FLT3 ZDHHC1 BCL11B NUP210 PREX1 METTL21A ABCG2 FIBCD1 ANKS1B NFIL3 CORIN LY6G6F VIRMA YWHAZ PPP2R3A IPO9 GBE1 FTO DOC2A FASN PRKCB ISCA1 AUTS2 SPOCK1 ETV5 KCNH2 CNNM2 TP53INP2 ARL8A SIK3 SHANK2 CSF3 HSD17B12 GTF3A METAP1D HEY2 SCAMP4 PM20D1 PIAS4 LDB2 PDZRN4 EPHB1 KAT8 TSC2 SPG11 SLC37A4 CCDC88B INKA2 STK24 NHSL3 VGF NINL SOX7 TNRC6B RTN4 TNRC6C ADCY9 CRTAC1 FKBP4 HIVEP1 TOX3 BDNF TRPS1 GRM8 KCTD10 FAM174B CTSW RPTOR RANBP17 FNBP4 PPP1CB ARL14EP TENM2 ROS1 CCND2 MLXIPL MLLT10 BAIAP2 RALYL JADE2 TBX15 ZCCHC4 CREBZF LRP1B PRKCZ RAD52 CERT1 CDYL2 NFU1 KRTAP20-3 KIAA2013 SLC25A37 RABGAP1L DOCK3 UBASH3B GSAP PKHD1 MAGI2 UTP4

Column: EMS137094-supplement-Supplementary_Tables.xlsx-ST16-Selected_SNP_nearest_gene
Genes (322): EVI5 CPNE4 GSAP MAML3 UNC5D ANKK1 LONRF2 IFT57 CYP20A1 DCUN1D4 RANBP17 BMAL1 RPAIN POU6F2 PRAG1 MRM1 METTL21A TNRC6B ULK4 GP2 XKR6 CCDC171 NHSL3 MAST3 NTAN1 TAL1 CNTNAP4 POLK MAGI2 MAST2 PRKN ABCG2 JADE2 NFE2L1 OLA1 CADPS TMEM182 MAD1L1 FRAT1 PSORS1C1 CADM1 TPD52L2 RCVRN DDI2 POU6F1 THUMPD3 SGF29 PKHD1 RPTOR MLLT10 LHCGR ZBTB46 HOXB5 BEND5 TREML2 PPP1R3A ZSWIM6 FASN HSD17B12 RBM5 PDZRN4 DIDO1 LDB2 EPHA3 STK24 METTL15 PRORP ADCY9 BDNF VGF SHANK2 SKOR1 SLC2A2 ERBB3 SPHKAP BLTP3A ANKS1A CFB DNAJC11 PTK2B RC3H1 ZBTB10 HACE1 USP35 TP53INP2 ETV5 ANKS1B LYZL4 CBLN4 MYO19 MC4R URM1 BBS4 SLC25A37 TMEM160 GPR26 GADD45G PSMD3 VIRMA HIVEP1 CNNM2 NLGN1 NEK6 TEX29 UBE3B SOX7 RPS6KA5 C2CD4A CPSF6 ZBTB20 SH3RF3 ROBO2 NRXN3 ZNF385D SLIT2 DOCK3 ISCA1 KCNQ5 BTRC TCF7L2 PRRT2 LRFN2 SLC22A3 AGBL2 IPO9 PATJ CADPS2 GAP43 RAD52 ALKAL2 NPC1 GPR139 PPP2R3A ETS2 CCND1 PTBP2 MLIP C12orf42 SQOR ADGRL3 GRIN3A NTM TBL2 EXOSC10 TOX3 GNB1 NMUR2 RORA TENM2 PHACTR1 IRF2BPL UBASH3B C4orf33 ALCAM CDH7 NFIL3 SIK3 KCNJ11 TRPS1 FKBP5 FAAH UTP4 POC1B PUF60 RTN4 OPRM1 CDYL2 YEATS2 INPP4B SLAIN1 ARPC3 FBXL18 CTSW ARHGAP28 INKA2 FLT3 KCNH2 BAIAP2 TOMM40 PPP3CA SKAP2 GBE1 DIAPH3 FUT8 DMXL2 KIT AUTS2 PRKCB NRXN1 POU4F2 RSRC1 BANK1 ATF7IP GTF2I EPHB1 PCDH18 RABGAP1L PRSS8 METAP1D KPNA2 EXT1 TNRC6A CBX4 NDST3 SPOCK1 SETBP1 PLXNA4 ERC2 POU2F1 KCNB2 PIAS4 PCDH7 ARL3 GRM8 KHDC4 ZDHHC1 SSH2 TNRC6C LMX1B NUP160 SGCZ YWHAZ GABRB3 ZFP64 DEFB136 CALCR EHBP1 PTPRA MIS12 RAB15 MMP16 TFAP2B ITIH3 NINL IP6K1 GIPC2 PDE1C UNCX TMEM18 DPY19L1 LYPLAL1 CPNE8 VEGFA STK33 SACK1B GTF3A AAK1 USP3 WWP2 CDH13 DPYD UNK TTC34 BCL11B PIGL POM121C NLRC3 GRID1 CHST1 HINT1 CBX5 GNAI3 ECE2 ERBB4 SMPD3 PHC2 CAST CD79B KHDC1L ADCY3 ARL8A ZDHHC21 CARD11 PCDHGB7 GALNT10 SLC41A1 RARB OR4C12 TBX15 ZC3HAV1 NEGR1 MAST1 ARL14EP AKT3 NSUN3 IGSF9B FTO CXXC5 RALYL HEY2 FIMP1 PPP1CB LOXL4 PCYT1A SLIT3 CRTAC1 LRP1B PKD1 PDILT RTN4RL1 KRT36 ARAP1 PIGK FBXL17 RGS17 IFNGR1 FIBCD1 RAPGEF3 PREX1 KCTD15 KCNJ12 SHTN1 TAFA2 ESRRA HMGB1 NUSAP1 SLC37A4 IGF2BP1 ZNF536 ANKZF1 CCNL1 ZCCHC4

Column: EMS137094-supplement-Supplementary_Tables.xlsx-ST18-gene
Genes (1323): ZFP30 SULT4A1 ZNF595 CERS3 CELA2B KIT ADAM23 DIP2C SFPQ HBZ ZNF441 ZNF211 ANXA13 TPST2 ANKMY2 EOMES RESF1 ZNF736 SENP7 AXIN2 CIBAR2 FTCD PABPC3 TM2D3 ADORA2B ZNF569 UBE3C AP2A2 ACSF3 SLC6A12 PTPRN2 ZNF790 ZFP57 IL32 ANKRD11 OR10G7 SUMF1 ZNF521 JPH3 ASPM PTPRK CAAP1 LRRN2 CAMK2B ZNF518A FLYWCH1 NCAN LIPA TRABD ABCF2 SPEF2 MKI67 BABAM2 CUX1 SPATA33 LYPD5 DGCR8 IGFBP7 CDCA4 ZNF16 NCAPG2 CXCL12 MPP3 UNKL MAML2 RMND1 ZNF778 IGF1 SLC35F5 CCDC15 DNMT3B TECPR1 NFATC1 MEFV NAPG PPIP5K2 JAG2 CHCHD4 MUC8 GDPD3 GPR146 ZSCAN20 KBTBD11 SYMPK G6PC1 ZBTB10 GPC6 AGO2 TANGO2 ZC2HC1A ZNF665 COL18A1 DRG2 CIITA ZNF460 ZNF429 YBEY PCSK6 ANKRD36B PPP2R1B DECR2 ZNF331 KIFC2 INTS1 EIF2B5 ADAMTS14 ENTHD1 MORN3 VRTN ZNF587B SPECC1 ABCC4 KLRG2 ARHGEF10 PLEKHA2 PPM1A ENGASE IL7 CHRNA4 TAF1D TBC1D26 DLGAP5 ERCC6L2 CEP170B SFMBT2 CCDC66 DEFB128 RBM44 IKZF1 EMB ZNF425 USP37 SMDT1 ZFP90 CNTN4 NMRAL1 DEFB135 ZNF208 PWP1 SLC41A3 UBAC1 HELZ2 PPIA DIP2A ALLC SCFD2 SLC25A24 PPP1R12B ZNF606 MICAL3 PIK3IP1 DLG1 IQCE NTM YPEL3 BICDL1 MTG1 CMYA5 ZFYVE28 CACNA1C TSPAN9 GABRG3 GKAP1 NGEF ACADVL NFYC TFIP11 AUTS2 KCNAB2 MICU2 LAT IRS2 SNAPC4 PPP2R2D MROH6 PODXL TULP1 POLR2J3 ERGIC1 CHD7 GOLGA3 TENM3 ZNF862 TRAPPC10 ZNF764 AGBL4 PSPH COLEC11 LSS ICE1 ZNF763 SSU72 TMPRSS9 CYP2D6 CHLSN WWOX LRRC61 SLC25A48 GPAA1 FBXO2 PIWIL1 FUT7 KLHL14 ADAMTS2 TACC3 PROZ NEFL CALML5 ZNF274 TACSTD2 ADAM18 ATP6V1H MYH11 ZNF180 RAB11FIP2 MSH6 PLEKHA5 CAPN15 BUB1 ANO2 ZNF547 SMAD6 JAKMIP3 KNDC1 OR52K1 SETD2 MKKS SH2D3A UPF1 DMRTC2 PPP1R36 WWP2 GALNT14 BRD9 ADSS1 MCPH1 CNOT9 KIAA1671 SLC49A3 KIAA0319L ZNF570 RFK QRICH2 KCNQ2 BAIAP2L1 DAPK1 PDE4D ZNF418 FAM20C DDX11 SLC25A1 ZNF490 WDR24 THBS2 FAM53A OBP2A ZNF266 OR6A2 ARL14EP CTCF VSTM1 SPTB NOA1 PHETA2 DLL1 KRTAP5-9 COL6A5 LPAR6 MCF2L PTGR2 MAP4 MUC5B SLC27A5 EBF3 CYTH3 ACVRL1 BMAL1 SECTM1 WFIKKN1 PTTG1 CADPS2 TMEM250 CTSD ZNF648 CMIP ZNF487 PRDM4 KASH5 ZKSCAN4 SREBF1 TEF ABTB2 HPSE2 FOSL1 ENOX1 ZNF197 CHFR RGS7 SFI1 MMEL1 TNPO3 TAPT1 PRKAG2 VAMP5 TTC34 INPP5A BAIAP2L2 PDXK RIMBP2 ZNF577 USP10 LMF1 SNX29 SCGB2B2 POLR2J CYP27A1 WDR27 ESYT2 GABRB3 NEU4 BTN3A2 PAX2 ERC1 CDH2 ZNF780A GALNT17 DENND1C HDAC4 ZNF333 EHD4 MYT1 METAP1 PJVK SYT8 UST CARS1 NOL4 GRSF1 UNC93A CPM ASAP2 ATP6V0D1 TRIOBP ZNF480 SLC12A2 OR2A5 ATP9B CCDC32 TPCN2 LRRC4C CNIH3 CCNG1 MPRIP ZNF554 TBX20 GPR78 KRABD3 NAPRT PIK3C2B PXDNL METTL4 ZNF320 ZDHHC20 ZFP41 MATK ZNF510 PALM2AKAP2 PGAP6 HOMEZ HSF2BP KDM2B RGS3 ACTRT2 E2F6 ZNF799 VPS53 BANP ICOSLG TNS4 ZNF761 TMEM80 RPS20 ADARB1 ZC3H3 C1orf105 ATP2A3 SCRIB SLC30A5 HECW1 NID1 CHCHD2 GTPBP4 HELT ASXL2 DUS2 SLC7A5 GALNT2 ZNF707 PRDM14 NAF1 ACAD9 OR8B2 JCAD ALKBH4 RBM6 ZNF257 LATS2 TSPAN10 ZNF534 RPS19 SIK1 SLC12A7 DOCK1 LIN9 ARLN NAP1L1 PRDM15 TSHZ3 ASPSCR1 NKX2-6 DLGAP2 TAF9 ZBTB9 RIN3 HES2 DPP6 NFASC DAGLB SMOC2 DHCR24 FAM120A SALL4 MTX1 GUSB DGKI LCE1C NDUFS6 PRR23E SLC9A3 PLPP7 QTGAL ZNF471 BAIAP2 ANKIB1 SLC45A4 VNN1 ORAI1 ZNF488 BEND3 ZNF8 FRMD3 VENTX ZNF483 GRHL1 CYTH1 BRINP2 MUC20 CDH13 PRMT2 KRABD5 LRWD1 COL5A3 ATP6V1C2 GTF2IRD1 ZNF407 ZBTB16 THOP1 ZNF28 CRCP RSRC1 CTDP1 NLRP3 PIGC SPATA22 NFKB1 ZNF212 KIF26A CYP2B6 ZNF728 GAA TMEM17 OR4C12 ZNF33B LRRC24 ZNF469 LMTK1 CDH22 TPCN1 BCAR1 SLC6A19 FAR1 VWF LAMP3 MYO10 MSANTD2 GLRX3 OR6B3 DOCK8 HSF1 ZNF875 LRRC66 ZNF347 PRKN TSC2 CRYZL1 ZNF468 KCNQ5 ZNF814 RAD52 NRBP1 MAEA PLEC TBX10 FFAR4 GSG1L LRRC41 TBC1D22A UVSSA CFAP77 HIBCH BTC ZNF285 SLC24A2 CNN2 ADGRD1 BACH1 TMEM255B VIPR2 IRX2 WDR97 GNA11 KCNE1 LRRC27 RALGDS MAPK8IP3 LARP1 ZNF684 LRRK1 TRIM54 FAM174B STARD3NL CLTCL1 ZNF398 STK32C SLC16A8 MRPL28 DUSP22 ZNF793 ZNF431 TBC1D5 SH3TC1 LRRC71 BKGD MYOM2 PARP8 ZNF322 SPON2 FAM89B PAM BRSK2 AHNAK2 ABL2 C16orf95 SLC9D1 DDHD1 NLRP2 KCNN4 PPP1R16A ZNF112 NXN IP6K1 ACVR1B ZNF558 COA1 AKT1 BRD3 IGLL1 GARIN1B CWH43 COL26A1 RTN4 IQCH THBS3 KIFAP3 VKORC1L1 ENO1 SH3YL1 TFF3 ITIH5 DCBLD1 MICALL2 CHD9 ADGRB1 TRIO PIGQ PHLDB3 STX2 PPP1R13B ZNF440 FBRSL1 ALKAL2 MACO1 B4GALT1 ZKSCAN7 TANGO6 TBX3 ZNF519 ILKAP NIPSNAP2 ADAM29 SKIC8 CACNA1H CDC45 IFT54 CXXC5 RXRA MZT2A TFRC PHC2 ARGLU1 PBLD CDC16 MUC4 RBFOX3 CRY2 ZNF329 RGPD8 HIF1AN MEI1 LTBP3 CYP4F11 TOR3A PHAF1 JPH2 STK32B RNASE4 ZNF573 ARSB PPM1G APBA2 NPAS3 MYOM1 ZNF551 CMTM3 MGA GTF2H5 PES1 ZNF652 ZBTB35 CLDN14 FRG1 ZNF623 ATP11A ENTPD4 PKNOX1 EXOC3 GAL3ST1 ALPG WDR1 KIF26B CORO7 ERICH1 SPIRE2 ZNF621 RUNX1 KRT35 GIN1 MED10 SNX8 COL6A1 ZNF600 ADARB2 ZNF45 NPY PYROXD1 ELP5 MORC2 RDH13 CSTB ASH1L ZNF585B ZNF729 IRF4 MPP2 ZSCAN23 KCTD5 STK17B MAPT NEURL1B TMEM177 ZNF586 TNF ADRA1D POSTN TFEC ZNF92 VCAM1 ANKRD31 SINHCAF MEIOB NOC4L ZNF615 UTS2R METTL16 MRGPRG RRM2 ZNF536 UBE2F GCN1 FAM178B DLG2 PCIF1 KCNJ15 TAFA5 PRDM11 RASGEF1C FASN SVBP TFEB ZNF140 ACIN1 ZNF589 BCL11A EPHA6 ZFP82 FBXL13 ZBED5 RGS18 PRSS3 CDH3 SCARB1 POLRMT ERG NAA60 KCNMB3 TET2 RSPH4A ZNF605 LMNB2 PSMC4 SH3BP2 ZNF282 COLEC12 MAN1B1 TPO MCM3AP KDM5B RNASET2 TEX35 FIP1L1 ZNF438 RAMP3 SLC16A3 LRRFIP1 XRCC3 NT5DC3 CADM1 GPC1 OXLD1 ARHGAP27 ST6GALNAC2 CYB5A OASL ZNF234 LOXL1 ZNF83 CMTM4 SIPA1L3 MFSD6 SIGIRR PKP3 RARRES2 MAGI2 TBCD ASGR1 SMAD3 ZNF749 OR2Z1 MDGA1 ZNF165 ARL16 EFCAB10 RAPGEF2 NLRP4 CLCN7 OSBPL5 CPNE7 TENT4A TCF7L2 ELK3 ACOT11 ZNF772 BCS1L UNC93B1 ZNF34 CYFIP1 CARD11 PLEKHG4B INTS4 EP400 IGFN1 TLR3 ZFP2 KIF7 PGPEP1L CDYL CD300E GALNT9 SND1 SPNS3 YJU2B NOTCH3 ZNF496 ESRRB TRAPPC12 SLC26A5 SPMAP2 TMCO4 SPATC1L FAM174A GTF3C4 MTCL2 SPNS2 ZMYM5 MPPED2 ZSCAN9 MYT1L TMEM40 SLC18B1 UBA7 ZNF718 METTL26 OR4P4 SPG7 CHMP1A LDLRAP1 KLHDC4 B3GAT1 NPRL3 EEF1D FOXL1 PRKCSH CPLX1 PDZK1IP1 PCBD1 CROCC TUSC3 SEC14L1 PUF60 UBE2I ADAMTS12 PTDSS2 DNAJC13 ELF2 PARP10 HSF2 PDZD7 PRDM16 ZNF696 BLVRA ZNF813 GLI4 ZNF98 UGCG POFUT3 KSR2 AK8 GAK INPP5E WNT9A MORN1 SDK2 LIPI FGF22 AKAP10 C19orf47 ZNF415 NDUFS8 ELFN1 TRMT10C HLA-C KCNIP4 PLCH2 DOC2B ST20-MTHFS TSNARE1 PRR11 FLVCR2 ZNF267 BLM CCDC57 CSMD1 SPRR2B WSCD1 CPNE2 DEFA3 LRRC74A ADGRG1 ZNF155 ZNF443 MAF1 THAP4 ANKRD62 PRDM5 LRRC58 RPL14 RAI1 AFDN DRC4 SACK1F ZNF383 XXYLT1 SON PXDN AGAP1 GFI1B NOTCH4 ZNF148 DAPK2 TRIM37 HIPK3 MGAT5 ZNF426 ZNF493 PTPRU PCNT C20orf203 TRMT9B PTN OXSM DCDC2C NACC2 ZNF616 ZNF566 MMP9 DYNC2I1 TAF4 IRX3 ZNF730 PPARGC1B IDUA KCNJ14 OPRK1 DNAAF5 NLRP1 GPR108 SOX1 SLC26A1 RIN1 ZNF132 HLA-F SLC2A9 ADGRA1 SSTR1 CDH4 NANOS1 HLA-B ZNF175 ARL17A CDH15 HPCAL1 METRNL CCT8 PDCD6 GFRA2 ZNF316 CD52 SEC16A TMPRSS6 CRISPLD2 GPBP1 PLA2G4D ZNF91 PLCB3 SKI ADAMTS17 FANCA TTC7B WRAP73 BPHL EGFR GLB1 ZNF502 COPZ1 KRTCAP3 ZP3 ATG4B ZDHHC8 IRX5 ZNF391 RAC1 TPRG1L RADIL DENND3 CCDC125 ANKRD53 DLX3 CTDNEP1 IRX1 PIGG SUN1 ARHGEF18 TSPAN33 TUBB2A ZNF550 HSPA12A SORCS2 SYT3 IRX4 ZFP28 ZNF286A ZNF419 RAD51C SLC34A1 DHX58 ORAI2 THRB MYO1F GLRX5 PDCD1 DMRTA1 PHOSPHO1 GRIN2A LGALS9B COPS3 AKAP12 MMP15 NME4 SH3BP4 RNF144A AHRR EHMT1 DDX10 PCGF3 HSD17B6 BRD3OS CTNS MIER2 ZNF44 HLA-DQB1 SP140L KLF5 GMEB2 EXOC2 KLC1 ZNF808 MYEOV RIPK1 PPP6R2 BARX1 TNFRSF17 MAPRE1 OSBP2 ZMIZ2 CASP3 ZNF888 MOB2 MYO9B TRAF2 GPR35 UROC1 CYB5R2 FAM135B FGF14 ZNF229 PPP1R12C CARD9 DMBT1 GTF2F2 SH2D4A ZNF587 ZNF37A SHANK2 ABHD6 ZFHX3 TBC1D14 NLRC5 ZNF738 ZNF485 AMN1 ANKRD30B TBX6 MTERF4 INSL4 FARP1 RPSA2 ALG12 ZNF565 TBC1D16 ABR ZNF107 MOV10L1 GABBR2 ZFAND2A OPCML RASA3 MN1 ARHGEF4 SMYD3 ZNF561 EVA1C RPL3 EPHX4 EGLN3 SYK XRCC5 PGAP1 ADAM12 PLXNA1 TRIM21 LIMK2 CYP2A7 SRRM3 EIF2AK4 PADI2 CAB39 RASGEF1B ZNF324 DEPDC7 BRMS1 FURIN ZFYVE27 CCNC ROPN1L PSORS1C1 CLCA1 INSIG1 PSMD3 ZNF701 ANKLE2 GATD3 ZNF100 LANCL2 FBP2 KMT2B PKP2 PINX1 TOLLIP MZF1 RPH3AL DLG4 RHOT1 TACC2 ALOX5AP ADCY9 DTX2 BRF1 LRFN5 HLA-DQA1 HBQ1 TADA3 SEC31B LMBR1 TBX21 RNF126 ZNF846 CBFA2T3 ENDOV TENT5A PSMB5 TMC5 UBTFL1 CRELD2 CLUH PMEPA1 CFAP206 ZNF543 SYNGR1 DLK1 KCNS3 SLC39A3 RPL22 DNAH7 WFDC2 PDE5A CHCHD6 ZNG1A DEFB134 ZMYND12 ZNF354C ZBTB38 GLT6D1 SERPINB6 GOLGA6L2 PACS1 CELSR1 TMEM18 EIPR1 SUB1 PLGLB1 MAPK3 CYRIA ZNF276 PARP1 DHRS4L2 CACUL1 CHD5 RANGAP1 RNF213 RABAC1 OR8B12 ZNF667 GADD45G ZNF584 MEOX1 PITPNC1 ACCS SNED1 SPRN ZNF544 MRPL36 PHF11 ARHGEF16 IRF5 TTI2 ZNF596 SLC26A2 ZNF215 MAP3K7CL TCEA2 SYNE2 ITGA1 TMEM63C CEP43 MUC2 CDK10 ZNF169 BRINP3 STXBP4 GLI3 ROBO3 EIF3B ARPC4-TTLL3 KCTD7 RPTOR KCNG2 SLC71A2 DGKH RPAP3 ZNF783 STK17A RGMA ZC3HAV1 PKD1 UACA CCDC154 QSER1 ZBTB46 CEP85 CPQ RCBTB1 CMPK1 COG2 ZNF75A SPATA2L GARIN1A ZNF774 SALL3 TARS3 RPS6KA2 ESPNL MMP25 DGKQ PLB1 CFAP46 VAPB NFKBIE CYP4V2 DRGX RHPN1 PRDM9 PISD PPP1R26 RIMKLB ZNF611 ATE1 MRM1 ALOX12 ZNF454 ODF2 SLC37A1 EXT2 GREB1 PPM1E COBL ZNF66 INCENP TIMP2 PASK SV2C KCNJ16 TBKBP1 SNTG2 RGS12 ZNF516 ZNF726 HSBP1 LUC7L ZNF708 ZNF682 COX19 ELAC2 HLA-A KAT2A ZNF69 PNPLA5 MAD1L1 IL37 TAAR5 RREB1 ZFP1 GALR1 ADCY2 GPATCH2L ATP6V0E1 GRAMD4 PAXX HSPA8 ENTPD5 ATP9A GABARAPL1 ZNF205 NKX2-3

Column: EMS137094-supplement-Supplementary_Tables.xlsx-ST20-DNA_binding_protein
Genes (143): NR2C2 CTCFL RCOR1 ELF1 IKZF1 CHD1 HDAC6 TCF3 SP2 ATRX POU2F2 TBP RFX5 MXI1 IRF1 RBPJ PAX5 MAZ SPI1 TAF7 BCLAF1 NFYA GTF2F1 RUNX1 GATA1 ZNF263 MBD4 SMC3 RAD21 USF1 RUNX1T1 RBBP5 TEAD4 YY1 BACH1 EZH2 PRAME RELA EP300 CHD2 SIN3A ARID3A SAP30 USF2 ZBTB7A TCF7L2 POLR3G MEF2A EBF1 HDAC1 BHLHE40 BCL6 CEBPB TRIM28 BCOR BRF1 ERG MAFK UBTF ATF3 JUND BCL11A CCNT2 NELFE STAT2 RUNX3 SMAD1 ATF2 PBX3 ATF1 MEIS1 KDM5B E2F4 JUN THAP1 TAF1 SRF ELK1 MTA3 POLR2A STAT1 WRNIP1 REST IRF4 PML HDAC2 POLR3A JUNB E2F6 HDAC8 CBX3 BDP1 ZEB1 MAX SETDB1 RXRA ZNF274 SMC1A NFATC1 BCL3 TCF12 NIPBL FOS BATF GTF2B SMARCA4 NFYB SIRT6 BRCA1 GABPA ZNF143 HMGN3 BRD4 SMARCB1 NFKB1 EGR1 MAFF TAL1 STAT5A GATA2 NFIC NR2F2 ZZZ3 FOSL1 NRF1 ZBTB33 BRF2 NR3C1 VDR PHF8 CTCF CDK9 MYC SIX5 ETS1 GTF3C2 SP1 MEF2C NFE2 FOXM1 STAT3 TBL1XR1 CEBPA

Column: EMS137094-supplement-Supplementary_Tables.xlsx-ST23-TF
Genes (100): NFYB MEIS1 MXI1 ZBTB7A ZEB1 EP300 STAT5A TCF12 REST CTCFL POLR2A NIPBL CHD2 MEF2C TBP PAX5 PHF8 RUNX3 NR2F2 TEAD4 RCOR1 ZBTB33 THAP1 POLR3G BACH1 USF1 CEBPB SMAD1 GTF3C2 ERG E2F6 POU2F2 PBX3 MAFK MAFF TBL1XR1 WRNIP1 ZNF143 ARID3A BCL11A NFYA SMC1A TCF3 RUNX1 FOS IRF4 BATF MYC ATRX BRF2 MAZ CHD1 JUNB SIX5 ELK1 BRD4 CTCF RELA USF2 NFE2 SIN3A JUN BCL3 MTA3 SP1 RFX5 FOSL1 NFIC CDK9 FOXM1 KDM5B GABPA JUND POLR3A SRF EGR1 ZNF263 BRF1 TAF1 MAX RBPJ NFKB1 RBBP5 HMGN3 EBF1 GATA1 RAD21 YY1 TAL1 TCF7L2 SMC3 SPI1 CEBPA ATF2 PML IKZF1 BHLHE40 BDP1 MEF2A CCNT2

Column: EMS137094-supplement-Supplementary_Tables.xlsx-ST24-Candidate_gene
Genes (45): FRG1 TRIM28 TEAD3 NFKBIE NFKB1 MGA ZNF430 ZNF263 TFEC NFE2 ZNF155 GET4 SOX8 CTDP1 ZNF333 ZNF490 REST CFAP46 GGCX FBXL19 BRF1 COMMD7 ZNF718 ZNF383 SKI TSNARE1 ADAP1 ADNP2 ZNF274 MAD1L1 NCAPG2 DGKQ EHMT1 PIN1 TFDP1 MRM2 ZNF443 ZSCAN12 ZNF248 CTCF BANP MAZ SENP7 ERICH1 TEF

Column: EMS137094-supplement-Supplementary_Tables.xlsx-ST26-Unnamed_1
Genes (47): YBX1 TRA2A MRPS21 TRIM28 IGF2BP3 MRPS35 CSNK2B CMSS1 PHF5A PABPC1 MRPS17 PRPF3 SENP3 MRPS22 PELP1 SUGP2 RBM12B IGF2BP2 POLRMT RBM42 ISY1 WDR18 SRSF7 MRPS23 DAP3 ACIN1 MAGOHB LAS1L TUBB6 ZNF326 MRPL44 YBX3 CPSF2 TEX10 RBMX HNRNPA1 MSI2 PRP4K CHERP STRBP IK ZNF385A MRPS31 PRPF31 SF3A3 ZNF333 AKAP8L

Column: EMS137094-supplement-Supplementary_Tables.xlsx-ST28-Unnamed_1
Genes (801): MOV10 SMARCC1 SPATS2 NUSAP1 CBX8 CD59 NOL12 SF3B3 ZNF512B RPL13 GNB1 SF3B2 TRMT10C GAR1 YES1 ZNF326 IQGAP1 SLC25A1 XPC RPS19 RSL24D1 RCC1 MDN1 RPL29 TARDBP NSD2 TCP1 SRFBP1 PRPF38A NSUN5 THOC1 RPL32 PABPC4 ITGB6 KRT6A KRT9 RPL38 MTDH PKP3 MRPS15 DHX8 EXOSC10 AHNAK SRSF9 FXR1 SMU1 IGF2BP2 SMARCA4 RIOX2 RPS10 NUP188 SYNCRIP PRPF6 RALY RPS27A SLC16A3 SAP18 C12orf43 RALA PRSS1 NIFK LRRFIP2 RPL24 VEZF1 ZNF121 EPB41L5 APOBEC3C DDX55 AKAP17A BUD13 RBM4 RFC4 ATP5F1A EPHA2 RPL35 SNRPB2 VDAC2 RBM15 GTF3C2 DHX15 KRT14 ATP5F1C RRP1 TPM3 CSNK1G3 RPL34 RPL31 PWP1 RPS16 NOP14 IGF2BP3 UTP4 KHSRP HNRNPC RBM39 TCF25 EIF4A3 NUCLEOLIN SLC25A5 RPL10 AKAP8L SRSF3 PLAUR PRKRA LACTB EXOSC5 RMP64 VPS72 EEF2 ACTN4 TRIM28 EZR MPHOSPH10 FAM111A PRKDC ERCC3 SNRPD2 MRPS22 EXOSC4 MACROH2A1 PDS5B PHF8 UTP14A SF3A3 RPL23 YTHDC1 DDX17 RPS25 TMOD3 GNA11 ZNF22 RPS3A ZNF384 BMS1 STAU1 PPAN SRBD1 ILF3 WDR46 GTF2I MRPL45 MRPS2 MRPS28 PFKP EIF5AL1 NPM3 AATF TUBA1C CHERP WDR74 CP ACTL6A HJURP DDX47 DDX23 RBM14 HNRNPA1 ZNF787 DNAJC9 SMARCD2 CMSS1 UBTF TFB1M MCM3AP CPSF7 RPL7 TOP2A C11orf98 HMGN1 LLPH PRPF40A SRP68 EXOSC3 ERCC6L NGDN RBM28 ISG20L2 TTF1 NOP58 MRPL16 WDR76 MRPS31 BCAS2 KIF22 CAPZB U2AF2 TUBA4A HNRNPR RHOA PGAM5 MTREX GNAI2 ANXA2 RPS20 DDX41 RBM12B TFAM TRIP12 FMR1 NOL9 NPM1 HNRNPUL2 FLII DDX39A GIPC1 PACSIN3 RBM42 EIF2AK2 RRAS ZFR SENP5 DDX50 RPL7L1 MRPS17 LENG8 PABPN1 NUP93 NOLC1 HSPB1 TOP1 MKI67 RBM17 KRR1 SF1 URB2 ZNF333 FLNB NOL6 MDC1 SRP14 RPS2 SF3B4 SNW1 RPL11 HMGA1 SRSF7 DDX51 RHOF RBM19 RIOX1 BAG2 CDC40 ALYREF ENO1 XPO1 EWSR1 APOBEC3B PLEC RPS8 PCBP2 H2AC18 ATAD3B RPL14 GNL3L ZCCHC7 WDR3 JUP GNG12 MYL6 CD55 DDX49 SURF6 CCT6A COIL HNRNPA2B1 FBXO11 UPF1 AKAP8 NOC4L IK GLIPR2 SON KNOP1 EEF1G GTPBP4 DDX54 SNRPD1 MRPS21 NT5E XRCC6 SETX ZFP1 HP1BP3 AFG2A RPS9 PPP1CB FTSJ3 RPLP1 ZNF512 MYH14 PHLDA2 MSI2 RPL26 TBL2 ZBTB11 DAP3 CD44 SNRNP70 ABT1 NCBP3 C1orf35 RPS11 NKRF LMNA MRPS25 RPS14 ZC3HAV1 ATP2A2 RPS7 BOP1 THRAP3 CMAS NOM1 HNRNPL DDX21 PRC1 TBL3 CDCA2 TSPYL1 ATP5F1B RPL27A NMNAT1 ADAR KIF23 USP36 RPL13A KRT10 ELOA RPP30 REXO4 SYF2 GTF3C4 EMD ESRP1 DNAJA3 S100A16 EFR3A CHCHD3 KRT8 GTF3C1 IMP4 SFPQ POLR2H SPTY2D1 GTF2H1 CAVIN1 GCN1 YWHAZ RPL35A UTP20 SF3B6 SIRT7 NHP2 EXOSC1 MAGOHB USP7 PTCD3 MRPS9 ZNF48 MYO1D EIF6 NAT10 CRBN XRN2 POLR1B GNB2 SRSF2 AREG RNF2 POLR1G RPL36 THOC2 CSNK2A3 C18orf21 MRPS23 PCID2 VDAC1 SF3B1 RPS24 MRPL54 METAP1 SNRNP200 ZNF106 RPL22 NOC3L PKP2 PSIP1 MFAP1 RSBN1 MRPS27 RFC5 ACTC1 PLRG1 SRPK1 H1-10 TRMT1L SRSF10 SNRPA1 RPL9 RPL17 PATZ1 FAM120A MYL9 MYO6 PELP1 RPS13 XRCC5 SINHCAF MRPS5 KPNA2 MSL1 NIP7 DDX18 DDX5 NONO THAP11 ZNF385A MYO1E BRIX1 POLDIP3 ELAVL1 RPL3 PFKL POP1 TENT4B WDR43 TRIM27 TUFM EXOSC2 CHLSN RPS3 ORC1 URB1 LAS1L RRP1B JARID2 EPCAM RPS15A TFG HORMAD2 RSL1D1 CCDC137 HNRNPH2 KRT5 NUP205 HSPA5 PNN OASL RBMX IMPDH2 FAU MELTF EIF2S3 RUVBL2 PUM3 CTNNB1 RPL5 FASN GAPDH HNRNPUL1 SMN1 NOL10 RPL7A RPS15 RCC2 POLRMT DKC1 GRSF1 USP39 RPS4X RPL18A HNRNPK UTP3 PWP2 MECP2 RACGAP1 IMMT RFC2 RPL28 RRS1 HNRNPU FXR2 LRRC59 KRI1 KRT19 TRA2A DHX30 CALM1 MAK16 HNRNPA3 MYO1B NOP56 ZC3H14 CSNK2B ESF1 RPL4 TRA2B PRP4K ZYG11B ERH SNAP23 SLC25A6 DIMT1 RHOG YBX1 PES1 TMEM33 MRPS34 GRWD1 RPL27 KRT1 BBX RPL10A RPS18 RPL37A WDR12 RBM22 RPL36A NOP10 SUGP2 POLR1C SFXN1 APOBEC3F SMPDL3B ZNF845 HNRNPA0 EXOSC8 DSP EBNA1BP2 POLR1A FUS RPL21 RFC3 GNAI3 CCDC59 NOP16 SLC25A3 KRT2 HNRNPH1 MAP2K3 NOL8 TFIP11 RPS5 S100A14 TIA1 RPLP0 PHC2 HNRNPD SNRPD3 UTP11 RPL18 XAB2 ARID1A RAC1 HRNR WDR5 WDR18 LYN CEBPZ NOP2 DHX9 RRBP1 KIF18A EIF2S2 SAFB DEK GNAI1 RAB13 DDX52 YBX3 NFIC RRP15 DDX24 HSPA9 BAZ1A CLTC ASPH PCBP1 RPL30 HSPA8 SENP3 ITPR3 MYO1C SRSF6 H4C1 RRP8 CD109 MPRIP SNU13 HEATR1 HNRNPM GNAS AQR TIAL1 DDX31 PPIA DCAF13 DSG1 IMP3 RBM10 PNO1 GPATCH4 SPOUT1 SDAD1 RBMX2 EXOSC9 GLE1 RPL6 DDB1 SUPT16H FARSA FUBP3 RRP12 PTBP3 SNRNP40 RRP7A MYO18A TUBB6 PRPF3 HNRNPAB DHX37 NUDT21 SRSF1 MYH9 PRPF8 CDC42 WDR36 RAN MYBBP1A CAPZA1 POLR2E CNP FLNA RPS6 EFHD2 NOC2L PINX1 SMARCA5 LOC102724594 RPS19BP1 RPL8 TWNK FBL NKAP MRTO4 ABCD3 EFTUD2 PTBP1 HNRNPDL TCOF1 RRAS2 STRBP RUVBL1 HMGA2 CAPZA2 CHTOP SPATS2L ERLIN1 RPL12 ACTG1 HSPA1A KRT16 NUMA1 BTBD2 SRP9 POP4 MRPL11 EEF1A1 SLTM TUBB CPSF2 RAP1A PAXBP1 LYAR BLM CDC5L SSRP1 RBM8A SART1 CTNNA1 MSH2 EPB41L4B RPS17 GNL2 ABCF2 RNPS1 ARF4 AFG2B FLG2 DDX27 PPIE UTP15 HSP90AB1 GTF2H4 OR13C5 PHF5A MRPL44 DDX56 RPL19 PPP1CC DSG2 MRPS35 GDF15 SLC2A1 CTCF TUBB4B DHX33 MYL12B NOP53 CCAR2 NSA2 LARP7 MSANTD3 RPN1 LIG3 EIF2S1 SNRPB GNL3 SRRM2 HSP90AA1 NDUFA10 MYH10 AHDC1 RPS23 TASP1 PAK1IP1 SLC35H1 GLYR1 PKM CDCP1 RRP9 MATR3 LBR ISY1 ILF2 PRDX1 UTP18 MAGEB2 DDX10 PRPF19 SRP72 UTP23 PDCD11 SF3A1 ZFP91 BUD31 KRT7 H1-0 RPLP2 RPS26 MCM7 NOL11 RPP38 RPL23A AHCTF1 THOC6 KHDRBS1 LIMA1 ATAD3A HNRNPH3 POLR1E NCBP1 KRAS PHF6 ANGPTL4 TOP2B PABPC1 ALB EIF4A1 CRNKL1 PARP1 EXOSC7 RPF2 MSH6 HSPD1 ACSL5 PRPF31 ITPRID2 CAV1 TEX10 RPL22L1 TMPO KRT18 SNRPE PPP1R9B RAB35 RPL15 DBN1 RBM34 ACIN1 LLGL2 SLX9 ZNF668 YY1 DDX3X TCF20 ZNF574 HNRNPF ESCO2 U2SURP RFC1
